Paper: PMC12340171
Source: Rummagene, which extracts columns of genes from supplementary tables. Genes are given as human symbols even where the study used another organism, and not in the table's order.

Column: JIMD-48-0.nxml-TABLE_1-Complementation_group
Genes (8): MMAA, TCN2, MMACHC, MTRR, MMADHC, MTR, MMAB, CD320

Column: JIMD-48-0.nxml-TABLE_1-Gene_name
Genes (11): MMACHC, MMADHC, ABCD4, MTRR, LMBRD1, MMAB, MMAA, MMUT, MTR, CD320, TCN2

Column: JIMD-48-0-s002.xlsx-Table_S4-Unnamed_5
Genes (6): MMAB, TCN2, MMUT, SUCLA2, MMAA, ACSF3
